Source: Rummagene, which extracts columns of genes from supplementary tables. Genes are given as human symbols even where the study used another organism, and not in the table's order.

Genes (13): CBLB, DGKA, EGR2, EGR3, ITCH, IZUMO1R, LAG3, NFATC2, NR4A1, NRP1, NT5E, RNF128, TOB1
Column: 13293_2024_598_MOESM9_ESM.xlsx-S5_CD8_pathways_genes-Anergy

Genes (11): CHUK, IKBKB, IKBKG, NFKB1, NFKB2, NFKBIA, NFKBIB, NFKBIZ, REL, RELA, RELB
Column: 13293_2024_598_MOESM9_ESM.xlsx-S5_CD8_pathways_genes-NFKB_Signaling

Genes (163): ANAPC11, ANAPC16, ANAPC5, ATG12, ATG14, ATG3, ATG4D, ATG5, ATM, ATOX1, ATR, BAG1, BAG3, BAG5, CABIN1, CAMK2G, CAT, CCAR2, CCS, CDC26, CDK4, CDK6, CDKN1A, CDKN2C, CDKN2D, CEBPB, CHMP2A, CHMP2B, CHMP3, CHMP4A, CHMP7, CITED2, CREBBP, CXCL8, CYBA, CYCS, DNAJB1, DNAJB6, DNAJC2, DYNLL1, DYNLL2, EED, EEF1A1, EHMT1, EHMT2, ELOB, ELOC, ETS1, FKBP4, FOS, GABARAP, GABARAPL1, GABARAPL2, GPX1, GSK3B, GSTP1, HIF1A, HIKESHI, HMGA1, HSBP1, HSF1, HSP90AA1, HSP90AB1, HSPA1A, HSPA1B, HSPA4, HSPA5, HSPA6, HSPA8, HSPH1, JUN, KDM6B, LAMTOR1, LAMTOR2, LAMTOR4, LAMTOR5, MAP1LC3B, MAP2K3, MAPK1, MAPKAPK3, MDM4, MINK1, MTMR14, NCF1, NFKB1, NUP210, P4HB, PRDX1, PRDX2, PRDX3, PRDX5, PRDX6, PSMA1, PSMA2, PSMA3, PSMA4, PSMA5, PSMA6, PSMA7, PSMB1, PSMB10, PSMB2, PSMB3, PSMB6, PSMB8, PSMB9, PSMC1, PSMC3, PSMC4, PSMC5, PSMC6, PSMD12, PSMD13, PSMD14, PSMD2, PSMD3, PSMD6, PSMD7, PSMD8, PSMD9, PSME1, PSME2, PSMF1, PTGES3, RANBP2, RB1CC1, RBBP4, RBX1, RELA, RHEB, RPA2, RPA3, RPS19BP1, RPS27A, RPS6KA1, RPS6KA3, SEM1, SOD1, ST13, STAT3, TERF1, TERF2IP, TFDP2, TINF2, TNIK, TNRC6A, TNRC6B, TNRC6C, TPR, TXN, TXN2, UBA52, UBB, UBC, UBE2D1, UBE2D2, UBE2D3, UVRAG, VCP, VHL, WDR45, WIPI2, YWHAE
Column: 13293_2024_598_MOESM9_ESM.xlsx-S5_CD8_pathways_genes-Stress_response

Genes (20): MAP2K1, MAP2K2, MAP2K3, MAP2K7, MAP3K4, MAP3K5, MAP3K7, MAP3K8, MAP4K1, MAP4K5, MAPK1, MAPK10, MAPK11, MAPK13, MAPK14, MAPK1IP1L, MAPK3, MAPK8, MAPK9, MAPKAPK3
Column: 13293_2024_598_MOESM9_ESM.xlsx-S5_CD8_pathways_genes-MAPK_Signaling

Genes (14): ICAM2, ICAM3, ITGA1, ITGA4, ITGAE, ITGAL, ITGAM, ITGB1, ITGB2, ITGB7, S1PR1, SELL, SELPLG, VCAM1
Column: 13293_2024_598_MOESM9_ESM.xlsx-S5_CD8_pathways_genes-Adhesion

Genes (50): APOL1, APOL2, APOL6, BST2, CMPK2, DDX60, DDX60L, GBP1, GBP2, GBP3, GBP4, GBP5, IFI30, IFI35, IFI44, IFI44L, IFI6, IFIH1, IFIT1, IFIT2, IFIT3, IFIT5, IFITM1, IFITM2, IFITM3, IFNGR1, IRF1, IRF4, IRF7, IRF8, IRF9, ISG15, ISG20, JAK1, JAK2, MX1, OAS1, OAS2, OAS3, PARP10, PARP12, PARP14, RIGI, SOCS1, SOCS3, STAT1, STAT2, TRIM14, TRIM21, TRIM22
Column: 13293_2024_598_MOESM9_ESM.xlsx-S5_CD8_pathways_genes-IFN_Response

Genes (91): ATP1B3, ATP2A3, ATP2B1, ATP2B4, ATP5F1A, ATP5F1B, ATP5F1C, ATP5F1D, ATP5F1E, ATP5IF1, ATP5MC1, ATP5MC2, ATP5MC3, ATP5ME, ATP5MF, ATP5MG, ATP5MJ, ATP5MK, ATP5PB, ATP5PD, ATP5PF, ATP5PO, ATP6AP1, ATP6AP2, ATP6V0B, ATP6V0C, ATP6V0D1, ATP6V0E1, ATP6V0E2, ATP6V1D, ATP6V1F, ATP6V1G1, ATP8B2, ATP8B4, COX16, COX17, COX4I1, COX5A, COX5B, COX6A1, COX6B1, COX6C, COX7A2, COX7B, COX7C, COX8A, COXFA4, CYC1, NDUFA1, NDUFA10, NDUFA11, NDUFA12, NDUFA13, NDUFA2, NDUFA3, NDUFA5, NDUFA6, NDUFAB1, NDUFAF3, NDUFAF4, NDUFAF8, NDUFB10, NDUFB11, NDUFB2, NDUFB3, NDUFB4, NDUFB6, NDUFB7, NDUFB8, NDUFB9, NDUFC1, NDUFC2, NDUFS2, NDUFS3, NDUFS5, NDUFS6, NDUFS7, NDUFS8, NDUFV1, NDUFV2, SDHA, SDHB, SURF1, SURF4, TCIRG1, UQCRB, UQCRC1, UQCRC2, UQCRFS1, UQCRH, UQCRQ
Column: 13293_2024_598_MOESM9_ESM.xlsx-S5_CD8_pathways_genes-Oxidative_phosphorylation

Genes (18): ADH5, ALDOA, ENO1, GAPDH, GPI, GYG1, IDH2, LDHA, LDHB, MDH1, MDH2, PFKFB3, PGAM1, PGK1, PKM, SLC2A3, SLC2A8, TPI1
Column: 13293_2024_598_MOESM9_ESM.xlsx-S5_CD8_pathways_genes-Glycolysis

Genes (14): ACAA1, ACADM, ACADVL, ACSL5, ALDH16A1, ALDH9A1, DECR1, ECH1, ECHS1, HADHA, HSD17B10, PEX16, SCP2, SLC27A2
Column: 13293_2024_598_MOESM9_ESM.xlsx-S5_CD8_pathways_genes-Fatty_acid_metabolism

Genes (8): BAK1, BAX, BCL2L11, BID, BIN1, BIN2, CASP3, CASP8
Column: 13293_2024_598_MOESM9_ESM.xlsx-S5_CD8_pathways_genes-Pro-apoptosis

Genes (6): BAG3, BAG4, BCL11B, BCL2L1, BIRC3, GADD45B
Column: 13293_2024_598_MOESM9_ESM.xlsx-S5_CD8_pathways_genes-Anti-apoptosis

Genes (287): ALOX5AP, ANKRD28, ARF6, ATF3, ATP5F1E, BAG3, BIRC3, BRD2, BTG1, BTG2, CACYBP, CCDC50, CCL3, CCL3L3, CCL4, CCL4L2, CCL5, CD5, CD63, CD7, CD74, CD99, CDC42EP3, CDKN1A, CDKN2C, CEBPD, CEMIP2, CHST11, CITED2, CLDND1, CLEC2B, CREM, CSF1, CST7, CTSW, CXCL13, CXCR4, CXCR6, CYBA, DAPK2, DDX3X, DDX3Y, DDX5, DNAJA1, DNAJA4, DNAJB1, DNAJB4, DRAP1, DUSP1, DUSP2, DUSP4, EEF1A1, EEF1G, EIF1AX, EIF1AY, EIF2S3, ELF1, ENTPD1, EPOR, EZR, FAM177A1, FKBP1A, FLNA, FOS, FTL, FXYD5, GABARAPL1, GADD45A, GADD45B, GADD45G, GFOD1, GNA15, GNLY, GPR34, GPR65, GZMA, GZMB, H1-10, H1-5, H2AC14, H4C3, HLA-A, HLA-B, HLA-DPA1, HLA-DQA1, HLA-DRA, HLA-DRB1, HLA-G, HMOX1, HNRNPL, HOPX, HSP90AA1, HSP90AB1, HSPA1A, HSPA1B, HSPA6, HSPA8, HSPB1, HTRA1, ICOS, ID2, ID3, IER5, IFI44L, IFI6, IFITM1, IFNG, IL7R, IRF1, ISG15, ISG20, ITGB1, ITM2B, JUN, JUNB, KDM5D, KDM6A, KDM6B, KIR2DL3, KIR2DL4, KLF6, KLRB1, KLRC3, KLRD1, LAIR2, LDLRAD4, LEPROTL1, LGALS1, LMNA, LRRC28, LRRN3, LY6E, MAT2A, MBNL2, MGAT4A, MID1, MKI67, MT-ATP6, MT-ATP8, MT-CO1, MT-CO2, MT-CYB, MT-ND3, MT-ND4, MT-ND4L, MT-ND6, MT1E, MT1F, MT1X, MT2A, MX1, MX2, MYL6, MZT2B, NAA50, NBEAL1, NFKB2, NFKBIE, NINJ1, NKG7, NR3C1, NR4A1, NR4A2, NR4A3, NSMCE3, P2RY10, PABPC1, PDCD4, PDCL3, PDE3B, PDE4B, PER1, PFKFB3, PHLDA1, PIK3IP1, PIM2, PIM3, PLAAT4, PMAIP1, PNRC1, PPP1R14B, PPP1R15A, PRRG4, PTPN6, RANBP2, RASD1, REL, RGS1, RGS16, RGS2, RHOB, RNF19A, RORA, RPL10A, RPL12, RPL13, RPL15, RPL17, RPL18A, RPL21, RPL23, RPL23A, RPL26, RPL27, RPL3, RPL32, RPL34, RPL35, RPL35A, RPL36A, RPL37, RPL37A, RPL39, RPL4, RPLP2, RPS10, RPS14, RPS15A, RPS16, RPS19, RPS2, RPS21, RPS23, RPS26, RPS27, RPS27A, RPS29, RPS4X, RPS4Y1, RPS6, RPS9, S100A11, SARAF, SELP, SERPINH1, SFPQ, SGK1, SIAH2, SLC1A4, SLC25A6, SLC7A5, SMARCD3, SMC1A, SMCHD1, SNRNP48, SOCS1, SOCS3, SPOCK2, SRSF2, SRSF5, STK17A, STT3B, SYAP1, SYNE2, TAGAP, TAGLN2, TENT5C, TIPARP, TMEM259, TMSB10, TNFAIP3, TNFSF9, TPT1, TRERF1, TRIR, TSC22D1, TSC22D3, TUBA1B, TUBA4A, TXLNG, UBA52, UBC, USP36, UTY, VPS37B, XAF1, XCL2, YBX1, YPEL5, ZBTB1, ZEB2, ZFAND2A, ZFP36, ZFP36L2, ZFY, ZNF331, ZNF683
Column: 13293_2024_598_MOESM9_ESM.xlsx-S6_CD8T_celltype_sex_DEGs-gene

Genes (1285): AAK1, ABI3, ABLIM1, ABRACL, ACAA1, ACOT9, ACP5, ACSL4, ACTB, ACTG1, ACTN4, ACTR2, ADA, ADAM19, ADD3, ADGRE5, ADRM1, ADSL, ADTRP, AFTPH, AGPAT5, AGTRAP, AHI1, AHNAK, AHR, AHSA1, AIF1, AK3, AKAP13, AKIP1, AKIRIN2, AKR1A1, ALDOA, ALOX5AP, ANAPC11, ANKLE2, ANKRD10, ANKRD12, ANP32A, ANP32B, ANTKMT, ANXA1, ANXA11, ANXA2, ANXA6, ANXA7, AP1S2, AP2S1, APBB1IP, APLP2, APOBEC3C, AQP3, ARAP2, AREG, ARF6, ARHGAP25, ARHGDIB, ARHGEF3, ARHGEF7, ARID4B, ARID5A, ARID5B, ARL3, ARL4C, ARL6IP4, ARL6IP5, ARPC1B, ARPC2, ARPC3, ARPC5L, ARPP19, ARRB2, ARRDC2, ASB2, ATF7IP, ATG3, ATOX1, ATP1A1, ATP1B1, ATP1B3, ATP2B4, ATP5F1A, ATP5F1B, ATP5F1C, ATP5F1E, ATP5IF1, ATP5MC1, ATP5MC3, ATP5MF, ATP6V0B, ATP6V0D1, ATP6V0E1, ATP6V1F, B2M, BABAM2, BACH1, BAG3, BAK1, BANF1, BATF, BAX, BBLN, BCL2A1, BCL2L1, BCL2L11, BCL3, BEX3, BHLHE40, BID, BIRC3, BLM, BRD9, BRK1, BST2, BTG2, BTG3, BTLA, BTN3A2, BUB3, C15orf61, C1GALT1, C1QA, C1QB, C1QC, C21orf91, CACYBP, CADM1, CALM3, CALR, CAMK4, CAP1, CAPG, CAPN2, CAPZB, CARD16, CARHSP1, CASP1, CAST, CBLB, CCDC107, CCDC167, CCDC50, CCDC6, CCL20, CCL3, CCL3L3, CCL4, CCL4L2, CCL5, CCM2, CCND2, CCND3, CCNG2, CCR4, CCR6, CCR7, CCR8, CCT4, CD14, CD177, CD2, CD200, CD226, CD247, CD27, CD28, CD320, CD3D, CD3E, CD3G, CD4, CD40LG, CD44, CD48, CD52, CD55, CD58, CD59, CD6, CD63, CD68, CD69, CD7, CD70, CD74, CD79B, CD82, CD83, CD99, CDC42EP3, CDIP1, CDK2AP2, CDK6, CDKN1A, CDKN1B, CDKN2A, CEBPB, CELF2, CEMIP2, CERK, CFAP20, CFL1, CFLAR, CHIC2, CHMP1B, CHMP2A, CHMP2B, CHMP5, CHN1, CHORDC1, CHST11, CIMAP1B, CIRBP, CISD2, CISD3, CITED2, CKLF, CLDND1, CLEC2B, CLEC7A, CLIC1, CLK1, CLNS1A, CLTA, CMTM3, CMTM6, CMTM7, CNBP, CNIH1, CNOT6L, CNST, COA1, COA3, COMMD7, COMT, COPE, COPZ1, CORO1A, CORO1B, COTL1, COX17, COX20, COX5A, COX5B, COX6A1, COX6C, COX7A2, COX7A2L, COX8A, COXFA4, COXFA4L3, CRADD, CREB3L2, CRIP1, CSF1, CSK, CSNK2B, CSRNP1, CST3, CST7, CSTB, CTLA4, CTNNA1, CTNNB1, CTSA, CTSB, CTSC, CTSD, CTSH, CTSS, CUL9, CUTA, CXCL13, CXCL8, CXCR3, CXCR4, CXCR6, CYBC1, CYC1, CYRIB, CYTH1, CYTIP, DBI, DCAF7, DCPS, DCXR, DDHD1, DDX23, DECR1, DEDD2, DEF6, DEK, DERL1, DESI1, DGKA, DNAJA1, DNAJB1, DNAJB14, DNAJB4, DNAJB9, DNAJC15, DNPH1, DOK2, DR1, DUSP1, DUSP10, DUSP16, DUSP2, DUSP21, DUSP4, DUSP5, DYNLRB1, DYNLT3, EBI3, ECH1, EED, EEF1A1, EEF1B2, EEF1D, EEF1G, EEF2, EEIG1, EFHD2, EID1, EIF1, EIF2AK2, EIF2S3, EIF3E, EIF3J, EIF4A3, EIF4B, EIF4E, ELF1, ELF2, ELL2, ELMO1, ELOB, EML2, EML4, EMP3, ENO1, ENTPD1, EPHX2, EPSTI1, ERN1, ERP29, ETS1, ETV7, EVL, EZR, F5, FAAH2, FABP5, FAM107B, FAM110A, FAM174C, FAM177A1, FAS, FAU, FBL, FCER1G, FERMT3, FGFR1OP2, FIS1, FKBP11, FKBP1A, FKBP4, FKBP5, FLNA, FLT3LG, FNBP1, FNDC3B, FOS, FOSB, FOSL2, FOXN3, FOXP1, FOXP3, FRMD4B, FTH1, FTL, FURIN, FXYD5, FYB1, FYN, G0S2, G3BP2, GABARAP, GABPB1, GADD45A, GADD45B, GALM, GAPDH, GATA3, GBP1, GBP2, GBP4, GBP5, GCHFR, GCNT1, GDE1, GEM, GIMAP1, GIMAP4, GIMAP7, GK, GLIPR1, GLRX, GLUD1, GLUL, GNA15, GNG10, GNG2, GNG4, GNG5, GNPTAB, GOLGA7, GOT2, GPR183, GPR25, GPR65, GPRIN3, GPSM3, GPX1, GPX4, GRAMD1A, GRAMD2B, GRAP2, GRB2, GRINA, GRN, GRSF1, GSTO1, GSTP1, GTF3C6, GYG1, GYPC, GZMA, GZMB, GZMM, H2AJ, H2AZ1, H2AZ2, H3-3A, H4C3, HADHB, HAPLN3, HBP1, HCLS1, HDAC7, HDIP1, HERC5, HERPUD1, HES4, HIF1A, HLA-A, HLA-B, HLA-C, HLA-DMA, HLA-DPA1, HLA-DPB1, HLA-DQA1, HLA-DQB1, HLA-DRA, HLA-DRB1, HLA-DRB5, HLA-F, HM13, HMGA1, HMGB1, HMGB2, HMGN1, HMGN3, HMOX2, HNRNPA3, HNRNPLL, HNRNPUL1, HOXB2, HP1BP3, HPGD, HPRT1, HS3ST3B1, HSD17B10, HSP90AB1, HSPA1A, HSPA1B, HSPA4, HSPB1, HSPD1, HSPE1, HTATIP2, IAH1, ICA1, ICAM2, ICAM3, ICOS, ID2, ID3, IER2, IER3, IFI27L2, IFI35, IFI6, IFITM1, IFITM2, IFITM3, IGFBP4, IGFLR1, IKBKE, IKZF2, IKZF3, IKZF4, IL10RA, IL12RB1, IL12RB2, IL18R1, IL1B, IL1R1, IL1R2, IL1RN, IL21R, IL23R, IL26, IL2RA, IL2RB, IL2RG, IL32, IL6R, IL6ST, IL7R, ILK, IMPDH2, INPP1, INPP4B, INPP5F, IRAG2, IRF2BP2, ISCA1, ISCU, ISG15, ISG20, ISOC1, ITFG1, ITGA4, ITGAE, ITGAL, ITGB1, ITGB2, ITGB3, ITM2A, ITM2B, ITPA, ITPR1, JAK1, JAK3, JAKMIP1, JAML, JAZF1, JMY, JPT1, JUN, JUNB, KAT6B, KCNN4, KDM5B, KDM6B, KIAA0319L, KLF2, KLF3, KLRB1, KPNA2, KRAS, LAG3, LAIR2, LAMTOR1, LAMTOR2, LAP3, LAPTM4A, LAPTM5, LASP1, LAT, LAX1, LAYN, LBH, LCK, LCP2, LDHB, LDLRAD4, LEF1, LEPROT, LEPROTL1, LGALS1, LGALS3, LGALS8, LGALS9, LIMA1, LIME1, LIMS1, LITAF, LMAN1, LMBRD1, LMNA, LPIN2, LPXN, LRP10, LRPAP1, LRRFIP1, LSM2, LSP1, LTA, LTB, LY6E, LY75, LYPLA1, LYSMD2, LYST, LYZ, MAF, MAF1, MAGEH1, MAL, MALT1, MAN1A2, MAP1LC3A, MAP2K3, MAP3K4, MAP3K8, MAPKAPK3, MARCKSL1, MAST4, MAT2A, MAT2B, MBNL1, MBP, MCL1, MCUB, MDH1, MDH2, MED29, METTL8, MFHAS1, MGAT1, MGAT4A, MICAL2, MIEN1, MIIP, MOB3A, MOB4, MRPL10, MRPL18, MRPL33, MRPL51, MRPL52, MRPS34, MRPS6, MSI2, MSN, MT-CO3, MT-CYB, MT-ND1, MT-ND3, MT1E, MT1F, MT1G, MT1X, MT2A, MTHFD2, MTLN, MVP, MX1, MYADM, MYCBP2, MYH9, MYL6, MYO1G, MYO5A, NAB1, NACA, NAMPT, NAP1L1, NAP1L4, NBEAL1, NCF1, NCF4, NCOA3, NCOA7, NCOR2, NDFIP1, NDFIP2, NDRG1, NDUFA12, NDUFA13, NDUFA6, NDUFAB1, NDUFAF3, NDUFB3, NDUFB4, NDUFB7, NDUFC1, NDUFS6, NDUFS7, NDUFV2, NEDD9, NEK7, NEU1, NFAT5, NFATC1, NFATC2, NFE2L2, NFKBIA, NFKBIZ, NGFR, NIBAN1, NICOL1, NIN, NINJ1, NINJ2, NMB, NME3, NMRK1, NOL7, NOP10, NOP53, NOP58, NOSIP, NOTCH2, NPC1, NPC2, NPDC1, NR3C1, NR4A1, NR4A2, NR4A3, NSF, NT5C, NT5C3A, NUCB2, NUDT4, NUDT5, NUP58, NXT1, OAS1, OAZ1, OPTN, OSBPL8, OSER1, OSTF1, OTUD5, P2RY8, PABPC1, PAFAH1B3, PAIP2, PAK2, PARK7, PARP12, PARP8, PASK, PBX4, PBXIP1, PCED1B, PDCD1, PDCD4, PDCD5, PDE3B, PDE4D, PDIA6, PEBP1, PELI1, PER1, PERP, PFDN2, PFDN5, PFN1, PGAM1, PGK1, PGM2L1, PHACTR2, PHB1, PHF11, PHLDA1, PHPT1, PHTF2, PIK3R1, PIM1, PIM2, PIN1, PITPNC1, PKIG, PKM, PLAAT4, PLAC8, PLAUR, PLEK, PLEKHF1, PLIN2, PLK3, PLP2, PLSCR1, PMAIP1, PMVK, PNP, PNRC1, POLD4, POLR2E, POLR2J, POMP, POR, POU2F2, PPA1, PPIF, PPM1G, PPM1K, PPP1CA, PPP1CC, PPP1R18, PPP2R1A, PPP2R5C, PRDM1, PRDM11, PRDM2, PRDX1, PRDX2, PRDX3, PRDX5, PREB, PRELID1, PRF1, PRG3, PRKAR1A, PRR13, PSAP, PSMA2, PSMA5, PSMA6, PSMA7, PSMB1, PSMB10, PSMB2, PSMB3, PSMB6, PSMB7, PSMB8, PSMB9, PSMC2, PSMD1, PSMD11, PSMD14, PSMD4, PSMD8, PSMD9, PSME2, PSMF1, PTGER4, PTMS, PTP4A3, PTPN1, PTPN11, PTPN13, PTPN2, PTPN22, PTPN4, PTPN6, PTPN7, PTPRC, PTPRJ, PTTG1, PYCARD, RAB10, RAB11B, RAB11FIP1, RAB24, RAB27A, RAB2A, RAB30, RAB33A, RAB5IF, RAB9A, RABGAP1L, RAC1, RAC2, RACK1, RALA, RALGAPA1, RANBP1, RAP1A, RAP1B, RARA, RASA3, RASAL3, RASGRP1, RASSF5, RBBP7, RBKS, RBL2, RBM17, RBM33, RBMS1, RBPJ, RBX1, REEP3, REL, REXO2, RFTN1, RGCC, RGL4, RGS1, RGS11, RGS2, RHBDD2, RHOB, RHOC, RHOF, RHOG, RIPOR2, RNF114, RNF125, RNF149, RNF167, RNF181, RNF187, RNF19A, RNF213, ROMO1, RORA, RPL10, RPL10A, RPL11, RPL12, RPL13, RPL13A, RPL14, RPL17, RPL18, RPL18A, RPL19, RPL21, RPL22, RPL23A, RPL24, RPL26, RPL27, RPL27A, RPL28, RPL29, RPL3, RPL30, RPL31, RPL32, RPL34, RPL35, RPL35A, RPL36, RPL36A, RPL37, RPL37A, RPL38, RPL39, RPL4, RPL41, RPL5, RPL6, RPL7, RPL7A, RPL8, RPL9, RPLP0, RPLP1, RPLP2, RPS10, RPS11, RPS12, RPS13, RPS14, RPS15, RPS15A, RPS16, RPS18, RPS19, RPS2, RPS20, RPS21, RPS23, RPS24, RPS25, RPS26, RPS27, RPS27A, RPS27L, RPS28, RPS29, RPS3, RPS3A, RPS4X, RPS4Y1, RPS5, RPS6, RPS7, RPS8, RPS9, RPSA, RSRC2, RTCB, RTKN2, RUNX1, S100A10, S100A11, S100A4, S100A6, S100A8, S100A9, S1PR1, S1PR4, SAMD9, SAMD9L, SAMHD1, SAMSN1, SAR1B, SARAF, SASH3, SAT1, SATB1, SC5D, SCAMP2, SCAND1, SDC4, SDCBP, SDF2L1, SDF4, SDHA, SEC11A, SEC11C, SEC13, SEC14L1, SEC61B, SELENOH, SELENOT, SELL, SELP, SELPLG, SEMA4D, SERBP1, SERF2, SERINC3, SERINC5, SERP1, SERPINA1, SERPINB1, SERPINB11, SERPINB9, SERPINH1, SERTAD1, SESN1, SESN3, SF1, SFI1, SFPQ, SFT2D1, SFXN1, SGMS1, SGTB, SH2D1A, SH2D2A, SH3BGRL, SH3BGRL3, SH3BP1, SH3GLB1, SH3KBP1, SH3TC1, SHMT2, SIAH2, SINHCAF, SIRPG, SIT1, SKAP1, SKIL, SLA, SLA2, SLAMF1, SLC1A4, SLC25A38, SLC25A46, SLC2A3, SLC3A2, SLC4A7, SLC5A3, SLC9A9, SMAP2, SMARCA2, SMC4, SMCO4, SMDT1, SMS, SNAP23, SNRPC, SNX17, SNX3, SNX5, SNX9, SOCS1, SOCS3, SOD1, SOD2, SOX4, SP100, SP110, SP140, SPATS2L, SPCS1, SPOCK2, SPTY2D1, SQOR, SQSTM1, SRA1, SRGN, SRP14, SRP9, SRSF7, SSB, STAM, STARD7, STAT1, STAT3, STAT5B, STING1, STIP1, STK10, STK17A, STK17B, STN1, STOM, SUB1, SUMO1, SUMO2, SUPT4H1, SURF4, SYNE1, SYNGR2, SYTL3, TAB2, TADA3, TAGAP, TANK, TAP1, TBC1D10C, TBC1D4, TBC1D8, TBCB, TC2N, TCF7, TERF2IP, TFRC, TGFB1, TGFBR2, TGIF1, THADA, TIAM1, TIFA, TIGIT, TIMM8B, TIMP1, TIPARP, TLE5, TMC6, TMED9, TMEM123, TMEM140, TMEM154, TMEM167A, TMEM243, TMEM50A, TMEM59, TMEM70, TMSB10, TMSB4X, TMX1, TNFAIP3, TNFAIP8, TNFRSF18, TNFRSF1B, TNFRSF25, TNFRSF4, TNFRSF9, TNFSF8, TNIP1, TNIP2, TNIP3, TOMM7, TOP1, TOX, TOX2, TP53INP1, TPI1, TPP1, TPT1, TRAF3, TRAPPC1, TRAPPC11, TRAT1, TRIB2, TRIM69, TRPS1, TSC22D4, TSEN54, TSHZ2, TSPAN5, TSPYL2, TTC39C, TUBA4A, TUBB, TUBB2A, TUBB4B, TXN, TXNDC11, TXNDC17, TXNIP, TYMP, TYROBP, UBA52, UBC, UBE2B, UBE2D2, UBE2E3, UBE2L6, UBL5, UCP2, UGP2, UHRF2, UNC119, UPF3B, UQCR10, UQCRC1, UQCRQ, USP12, USP15, USP3, USP36, UTRN, UTS2, UXS1, UXT, VAMP5, VAMP8, VCF1, VCP, VDAC3, VDR, VIM, VMA21, VOPP1, VPS13C, WASHC3, WDR1, WDR11, WDR74, WDR83OS, WHRN, WIPF1, WSB1, XAF1, XBP1, YIPF6, YPEL5, YWHAB, YWHAE, YWHAH, YWHAQ, ZAP70, ZBTB32, ZBTB38, ZC2HC1A, ZC3H12D, ZC3H7A, ZEB2, ZFAND2A, ZFAND5, ZFP36, ZFP36L1, ZFP36L2, ZNF281, ZNF292, ZNF331, ZNF706, ZNHIT1, ZNRF1, ZZEF1
Column: 13293_2024_598_MOESM9_ESM.xlsx-S7_CD4T_celltype_marker_gene-Unnamed_0

Genes (1274): AAK1, ABI3, ABLIM1, ABRACL, ACAA1, ACOT9, ACP5, ACSL4, ACTB, ACTG1, ACTN4, ACTR2, ADA, ADAM19, ADD3, ADGRE5, ADRM1, ADSL, ADTRP, AFTPH, AGPAT5, AGTRAP, AHI1, AHNAK, AHR, AHSA1, AIF1, AK3, AKAP13, AKIP1, AKIRIN2, AKR1A1, ALDOA, ALOX5AP, ANAPC11, ANKLE2, ANKRD10, ANKRD12, ANP32A, ANP32B, ANTKMT, ANXA1, ANXA11, ANXA2, ANXA6, ANXA7, AP1S2, AP2S1, APBB1IP, APLP2, APOBEC3C, AQP3, ARAP2, AREG, ARF6, ARHGAP25, ARHGDIB, ARHGEF3, ARHGEF7, ARID4B, ARID5A, ARID5B, ARL3, ARL4C, ARL6IP4, ARL6IP5, ARPC1B, ARPC2, ARPC3, ARPC5L, ARPP19, ARRB2, ARRDC2, ASB2, ATF7IP, ATG3, ATOX1, ATP1A1, ATP1B1, ATP1B3, ATP2B4, ATP5F1A, ATP5F1B, ATP5F1C, ATP5F1E, ATP5IF1, ATP5MC1, ATP5MC3, ATP5MF, ATP6V0B, ATP6V0D1, ATP6V0E1, ATP6V1F, B2M, BABAM2, BACH1, BAG3, BAK1, BANF1, BATF, BAX, BBLN, BCL2A1, BCL2L1, BCL2L11, BCL3, BEX3, BHLHE40, BID, BIRC3, BLM, BRD9, BRK1, BST2, BTG2, BTG3, BTLA, BTN3A2, BUB3, C15orf61, C1GALT1, C1QA, C1QB, C1QC, C21orf91, CACYBP, CADM1, CALM3, CALR, CAMK4, CAP1, CAPG, CAPN2, CAPZB, CARD16, CARHSP1, CASP1, CAST, CBLB, CCDC107, CCDC167, CCDC50, CCDC6, CCL20, CCL3, CCL3L3, CCL4, CCL4L2, CCL5, CCM2, CCND2, CCND3, CCNG2, CCR4, CCR6, CCR7, CCR8, CCT4, CD14, CD177, CD2, CD200, CD226, CD247, CD27, CD28, CD320, CD3D, CD3E, CD3G, CD4, CD40LG, CD44, CD48, CD52, CD55, CD58, CD59, CD6, CD63, CD68, CD69, CD7, CD70, CD74, CD79B, CD82, CD83, CD99, CDC42EP3, CDIP1, CDK2AP2, CDK6, CDKN1A, CDKN1B, CDKN2A, CEBPB, CELF2, CEMIP2, CERK, CFAP20, CFL1, CFLAR, CHIC2, CHMP1B, CHMP2A, CHMP2B, CHMP5, CHN1, CHORDC1, CHST11, CIMAP1B, CIRBP, CISD2, CISD3, CITED2, CKLF, CLDND1, CLEC2B, CLEC7A, CLIC1, CLK1, CLNS1A, CLTA, CMTM3, CMTM6, CMTM7, CNBP, CNIH1, CNOT6L, CNST, COA1, COA3, COMMD7, COMT, COPE, COPZ1, CORO1A, CORO1B, COTL1, COX17, COX20, COX5A, COX5B, COX6A1, COX6C, COX7A2, COX7A2L, COX8A, COXFA4, COXFA4L3, CRADD, CREB3L2, CRIP1, CSF1, CSK, CSNK2B, CSRNP1, CST3, CST7, CSTB, CTLA4, CTNNA1, CTNNB1, CTSA, CTSB, CTSC, CTSD, CTSH, CTSS, CUL9, CUTA, CXCL13, CXCL8, CXCR3, CXCR4, CXCR6, CYBC1, CYC1, CYRIB, CYTH1, CYTIP, DBI, DCAF7, DCPS, DCXR, DDHD1, DDX23, DECR1, DEDD2, DEF6, DEK, DERL1, DESI1, DGKA, DNAJA1, DNAJB1, DNAJB14, DNAJB4, DNAJB9, DNAJC15, DNPH1, DOK2, DR1, DUSP1, DUSP10, DUSP16, DUSP2, DUSP4, DUSP5, DYNLRB1, DYNLT3, EBI3, ECH1, EED, EEF1A1, EEF1B2, EEF1D, EEF1G, EEF2, EEIG1, EFHD2, EID1, EIF1, EIF2AK2, EIF2S3, EIF3E, EIF3J, EIF4A3, EIF4B, EIF4E, ELF1, ELF2, ELL2, ELMO1, ELOB, EML2, EML4, EMP3, ENO1, ENTPD1, EPHX2, EPSTI1, ERN1, ERP29, ETS1, ETV7, EVL, EZR, F5, FAAH2, FABP5, FAM107B, FAM110A, FAM174C, FAM177A1, FAS, FAU, FBL, FCER1G, FERMT3, FGFR1OP2, FIS1, FKBP11, FKBP1A, FKBP4, FKBP5, FLNA, FLT3LG, FNBP1, FNDC3B, FOS, FOSB, FOSL2, FOXN3, FOXP1, FOXP3, FRMD4B, FTH1, FTL, FURIN, FXYD5, FYB1, FYN, G0S2, G3BP2, GABARAP, GABPB1, GADD45A, GADD45B, GALM, GAPDH, GATA3, GBP1, GBP2, GBP4, GBP5, GCHFR, GCNT1, GDE1, GEM, GIMAP1, GIMAP4, GIMAP7, GK, GLIPR1, GLRX, GLUD1, GLUL, GNA15, GNG10, GNG2, GNG4, GNG5, GNPTAB, GOLGA7, GOT2, GPR183, GPR25, GPR65, GPRIN3, GPSM3, GPX1, GPX4, GRAMD1A, GRAMD2B, GRAP2, GRB2, GRINA, GRN, GRSF1, GSTO1, GSTP1, GTF3C6, GYG1, GYPC, GZMA, GZMB, GZMM, H2AJ, H2AZ1, H2AZ2, H3-3A, H4C3, HADHB, HAPLN3, HBP1, HCLS1, HDAC7, HDIP1, HERC5, HERPUD1, HES4, HIF1A, HLA-A, HLA-B, HLA-C, HLA-DMA, HLA-DPA1, HLA-DPB1, HLA-DQA1, HLA-DQB1, HLA-DRA, HLA-DRB1, HLA-DRB5, HLA-F, HM13, HMGA1, HMGB1, HMGB2, HMGN1, HMGN3, HMOX2, HNRNPA3, HNRNPLL, HNRNPUL1, HOXB2, HP1BP3, HPGD, HPRT1, HS3ST3B1, HSD17B10, HSP90AB1, HSPA1A, HSPA1B, HSPA4, HSPB1, HSPD1, HSPE1, HTATIP2, IAH1, ICA1, ICAM2, ICAM3, ICOS, ID2, ID3, IER2, IER3, IFI27L2, IFI35, IFI6, IFITM1, IFITM2, IFITM3, IGFBP4, IGFLR1, IKBKE, IKZF2, IKZF3, IKZF4, IL10RA, IL12RB1, IL12RB2, IL18R1, IL1B, IL1R1, IL1R2, IL1RN, IL21R, IL23R, IL26, IL2RA, IL2RB, IL2RG, IL32, IL6R, IL6ST, IL7R, ILK, IMPDH2, INPP1, INPP4B, INPP5F, IRAG2, IRF2BP2, ISCA1, ISCU, ISG15, ISG20, ISOC1, ITFG1, ITGA4, ITGAE, ITGAL, ITGB1, ITGB2, ITM2A, ITM2B, ITPA, ITPR1, JAK1, JAK3, JAKMIP1, JAML, JAZF1, JMY, JPT1, JUN, JUNB, KAT6B, KCNN4, KDM5B, KDM6B, KIAA0319L, KLF2, KLF3, KLRB1, KPNA2, KRAS, LAG3, LAIR2, LAMTOR1, LAMTOR2, LAP3, LAPTM4A, LAPTM5, LASP1, LAT, LAX1, LAYN, LBH, LCK, LCP2, LDHB, LDLRAD4, LEF1, LEPROT, LEPROTL1, LGALS1, LGALS3, LGALS8, LGALS9, LIMA1, LIME1, LIMS1, LITAF, LMAN1, LMBRD1, LMNA, LPIN2, LPXN, LRP10, LRPAP1, LRRFIP1, LSM2, LSP1, LTA, LTB, LY6E, LY75, LYPLA1, LYSMD2, LYST, LYZ, MAF, MAGEH1, MAL, MALT1, MAN1A2, MAP1LC3A, MAP2K3, MAP3K4, MAP3K8, MAPKAPK3, MARCKSL1, MAST4, MAT2A, MAT2B, MBNL1, MBP, MCL1, MCUB, MDH1, MDH2, MED29, METTL8, MFHAS1, MGAT1, MGAT4A, MICAL2, MIEN1, MIIP, MOB3A, MOB4, MRPL10, MRPL18, MRPL33, MRPL51, MRPL52, MRPS34, MRPS6, MSI2, MSN, MT-CO3, MT-CYB, MT-ND1, MT-ND3, MT1E, MT1F, MT1G, MT1X, MT2A, MTHFD2, MTLN, MVP, MX1, MYADM, MYCBP2, MYH9, MYL6, MYO1G, MYO5A, NAB1, NACA, NAMPT, NAP1L1, NAP1L4, NBEAL1, NCF1, NCF4, NCOA3, NCOA7, NCOR2, NDFIP1, NDFIP2, NDRG1, NDUFA12, NDUFA13, NDUFA6, NDUFAB1, NDUFAF3, NDUFB3, NDUFB4, NDUFB7, NDUFC1, NDUFS6, NDUFS7, NDUFV2, NEDD9, NEK7, NEU1, NFAT5, NFATC1, NFATC2, NFE2L2, NFKBIA, NFKBIZ, NIBAN1, NICOL1, NIN, NINJ1, NINJ2, NMB, NME3, NMRK1, NOL7, NOP10, NOP53, NOP58, NOSIP, NOTCH2, NPC1, NPC2, NPDC1, NR3C1, NR4A1, NR4A2, NR4A3, NSF, NT5C, NT5C3A, NUCB2, NUDT4, NUDT5, NUP58, NXT1, OAS1, OAZ1, OPTN, OSBPL8, OSER1, OSTF1, OTUD5, P2RY8, PABPC1, PAFAH1B3, PAIP2, PAK2, PARK7, PARP12, PARP8, PASK, PBX4, PBXIP1, PCED1B, PDCD1, PDCD4, PDCD5, PDE3B, PDE4D, PDIA6, PEBP1, PELI1, PER1, PERP, PFDN2, PFDN5, PFN1, PGAM1, PGK1, PGM2L1, PHACTR2, PHB1, PHF11, PHLDA1, PHPT1, PHTF2, PIK3R1, PIM1, PIM2, PIN1, PITPNC1, PKIG, PKM, PLAAT4, PLAC8, PLAUR, PLEK, PLEKHF1, PLIN2, PLK3, PLP2, PLSCR1, PMAIP1, PMVK, PNP, PNRC1, POLD4, POLR2E, POLR2J, POMP, POR, POU2F2, PPA1, PPIF, PPM1G, PPM1K, PPP1CA, PPP1CC, PPP1R18, PPP2R1A, PPP2R5C, PRDM1, PRDM2, PRDX1, PRDX2, PRDX3, PRDX5, PREB, PRELID1, PRF1, PRKAR1A, PRR13, PSAP, PSMA2, PSMA5, PSMA6, PSMA7, PSMB1, PSMB10, PSMB2, PSMB3, PSMB6, PSMB7, PSMB8, PSMB9, PSMC2, PSMD1, PSMD11, PSMD14, PSMD4, PSMD8, PSMD9, PSME2, PSMF1, PTGER4, PTMS, PTP4A3, PTPN1, PTPN11, PTPN13, PTPN2, PTPN22, PTPN4, PTPN6, PTPN7, PTPRC, PTPRJ, PTTG1, PYCARD, RAB10, RAB11B, RAB11FIP1, RAB24, RAB27A, RAB2A, RAB30, RAB33A, RAB5IF, RAB9A, RABGAP1L, RAC1, RAC2, RACK1, RALA, RALGAPA1, RANBP1, RAP1A, RAP1B, RARA, RASA3, RASAL3, RASGRP1, RASSF5, RBBP7, RBKS, RBL2, RBM17, RBM33, RBMS1, RBPJ, RBX1, REEP3, REL, REXO2, RFTN1, RGCC, RGL4, RGS1, RGS2, RHBDD2, RHOB, RHOC, RHOF, RHOG, RIPOR2, RNF114, RNF125, RNF149, RNF167, RNF181, RNF187, RNF19A, RNF213, ROMO1, RORA, RPL10, RPL10A, RPL11, RPL12, RPL13, RPL13A, RPL14, RPL17, RPL18, RPL18A, RPL19, RPL21, RPL22, RPL23A, RPL24, RPL26, RPL27, RPL27A, RPL28, RPL29, RPL3, RPL30, RPL31, RPL32, RPL34, RPL35, RPL35A, RPL36, RPL36A, RPL37, RPL37A, RPL38, RPL39, RPL4, RPL41, RPL5, RPL6, RPL7, RPL7A, RPL8, RPL9, RPLP0, RPLP1, RPLP2, RPS10, RPS11, RPS12, RPS13, RPS14, RPS15, RPS15A, RPS16, RPS18, RPS19, RPS2, RPS20, RPS21, RPS23, RPS24, RPS25, RPS26, RPS27, RPS27A, RPS27L, RPS28, RPS29, RPS3, RPS3A, RPS4X, RPS4Y1, RPS5, RPS6, RPS7, RPS8, RPS9, RPSA, RSRC2, RTCB, RTKN2, RUNX1, S100A10, S100A11, S100A4, S100A6, S100A8, S100A9, S1PR1, S1PR4, SAMD9, SAMD9L, SAMHD1, SAMSN1, SAR1B, SARAF, SASH3, SAT1, SATB1, SC5D, SCAMP2, SCAND1, SDC4, SDCBP, SDF2L1, SDF4, SDHA, SEC11A, SEC11C, SEC13, SEC14L1, SEC61B, SELENOH, SELENOT, SELL, SELPLG, SEMA4D, SERBP1, SERF2, SERINC3, SERINC5, SERP1, SERPINA1, SERPINB1, SERPINB9, SERPINH1, SERTAD1, SESN1, SESN3, SF1, SFI1, SFPQ, SFT2D1, SFXN1, SGMS1, SGTB, SH2D1A, SH2D2A, SH3BGRL, SH3BGRL3, SH3BP1, SH3GLB1, SH3KBP1, SH3TC1, SHMT2, SIAH2, SINHCAF, SIRPG, SIT1, SKAP1, SKIL, SLA, SLA2, SLAMF1, SLC1A4, SLC25A38, SLC25A46, SLC2A3, SLC3A2, SLC4A7, SLC5A3, SLC9A9, SMAP2, SMARCA2, SMC4, SMCO4, SMDT1, SMS, SNAP23, SNRPC, SNX17, SNX3, SNX5, SNX9, SOCS1, SOCS3, SOD1, SOD2, SOX4, SP100, SP110, SP140, SPATS2L, SPCS1, SPOCK2, SPTY2D1, SQOR, SQSTM1, SRA1, SRGN, SRP14, SRP9, SRSF7, SSB, STAM, STARD7, STAT1, STAT3, STAT5B, STING1, STIP1, STK10, STK17A, STK17B, STN1, STOM, SUB1, SUMO1, SUMO2, SUPT4H1, SURF4, SYNE1, SYNGR2, SYTL3, TAB2, TADA3, TAGAP, TANK, TAP1, TBC1D10C, TBC1D4, TBC1D8, TBCB, TC2N, TCF7, TERF2IP, TFRC, TGFB1, TGFBR2, TGIF1, THADA, TIAM1, TIFA, TIGIT, TIMM8B, TIMP1, TIPARP, TLE5, TMC6, TMED9, TMEM123, TMEM140, TMEM154, TMEM167A, TMEM243, TMEM50A, TMEM59, TMEM70, TMSB10, TMSB4X, TMX1, TNFAIP3, TNFAIP8, TNFRSF18, TNFRSF1B, TNFRSF25, TNFRSF4, TNFRSF9, TNFSF8, TNIP1, TNIP2, TNIP3, TOMM7, TOP1, TOX, TOX2, TP53INP1, TPI1, TPP1, TPT1, TRAF3, TRAPPC1, TRAT1, TRIB2, TRIM69, TRPS1, TSC22D4, TSEN54, TSHZ2, TSPAN5, TSPYL2, TTC39C, TUBA4A, TUBB, TUBB2A, TUBB4B, TXN, TXNDC11, TXNDC17, TXNIP, TYMP, TYROBP, UBA52, UBC, UBE2B, UBE2D2, UBE2E3, UBE2L6, UBL5, UCP2, UGP2, UHRF2, UNC119, UPF3B, UQCR10, UQCRC1, UQCRQ, USP12, USP15, USP3, USP36, UTRN, UTS2, UXS1, UXT, VAMP5, VAMP8, VCF1, VCP, VDAC3, VDR, VIM, VMA21, VOPP1, VPS13C, WASHC3, WDR1, WDR74, WDR83OS, WHRN, WIPF1, WSB1, XAF1, XBP1, YIPF6, YPEL5, YWHAB, YWHAE, YWHAH, YWHAQ, ZAP70, ZBTB32, ZBTB38, ZC2HC1A, ZC3H12D, ZC3H7A, ZEB2, ZFAND2A, ZFAND5, ZFP36, ZFP36L1, ZFP36L2, ZNF281, ZNF292, ZNF331, ZNF706, ZNHIT1, ZNRF1, ZZEF1
Column: 13293_2024_598_MOESM9_ESM.xlsx-S7_CD4T_celltype_marker_gene-gene

Genes (189): ACTB, AHNAK, ANP32B, ANXA1, APOA1, ATF3, ATP1B3, BAG3, BTG1, BTG2, CACYBP, CAPG, CAV1, CCL20, CCL4, CCR6, CD200, CD27, CD52, CD6, CD7, CD99, CEMIP2, CHI3L2, CNIH1, COX7A2, COX8A, CREM, CRIP1, CST7, CTSW, CXCR4, CXCR5, CXCR6, DDO, DDX3X, DDX3Y, DDX5, DEDD2, DNAJA1, DNAJA4, DNAJB1, DNAJB4, DOK2, DUSP4, EIF1AX, EIF1AY, EIF2S3, EIF3E, EPSTI1, EZR, FCMR, FKBP11, FKBP4, FTH1, GAPDH, GEM, GIMAP1, GLIPR1, GZMB, GZMK, HERC5, HES4, HLA-A, HLA-B, HLA-DRB5, HSP90AA1, HSP90AB1, HSPA1A, HSPA1B, HSPA6, HSPA8, HSPB1, HSPD1, HSPE1, HSPH1, ICOS, IFI6, IFITM2, IL2RB, IL32, IL6ST, IPCEF1, IRF1, IVNS1ABP, JUN, JUNB, KDM5D, KDM6A, KLF6, LAIR2, LCP2, LEPROTL1, LGALS1, LGALS3, LGMN, LMNA, LSP1, LY6E, MAGEH1, MRPL18, MT-ATP6, MT-ATP8, MT-CO3, MT-ND1, MT1X, MT2A, MX1, MYADM, MYH9, MYLIP, NFKBIA, NINJ2, NKG7, NR3C1, NR4A1, NR4A2, NR4A3, P2RY10, PABPC1, PASK, PBX4, PCBP1, PCED1B, PCSK1N, PDCD4, PDE3B, PDLIM4, PELI1, PFKFB3, PFN1, PIK3IP1, PKIA, PMAIP1, PNISR, PPDPF, PPP1R15A, PRKX, PTP4A3, RBM3, RGCC, RGS1, RPS26, RPS29, RPS4X, RPS4Y1, S100A10, S100A11, S100A4, S100A6, S1PR1, SARAF, SAT1, SELL, SELP, SERPINH1, SH3BGRL3, SIRAL2, SLA, SMCHD1, SOX4, SRSF2, STAT1, SYTL3, TAGLN2, TENT5C, TIGIT, TIMP1, TMSB10, TNFAIP3, TOX, TSC22D3, TUBA1A, TXN, TXNIP, UBB, UBC, UCP2, UQCR11, UTY, VIM, VPS37B, YPEL5, ZC2HC1A, ZFAND2A, ZFP36, ZFP36L2, ZFY, ZNF331
Column: 13293_2024_598_MOESM9_ESM.xlsx-S8_CD4T_celltype_sex_DEGs-gene

Genes (169): A2M, AIF1, ANXA2, ANXA5, APOE, AREG, ARHGDIB, ARL4C, ARL6IP4, ARPC1B, ATP1B3, ATP5F1E, ATP5MF, ATP5MK, BCL2A1, BTG2, C3, CAPG, CCL13, CCL2, CCL8, CD40, CD52, CD74, CD83, CD99, CFP, CHI3L1, CLDN1, CLEC10A, COX6B1, CREM, CXCL1, CXCL16, DDX3X, DDX3Y, DNASE1L3, DUSP2, EIF1AX, EIF1AY, ELOB, ENO1, FBP1, FCGBP, FN1, FOSB, GBP1, GBP5, GEM, GK, GLRX, GPR183, GPX1, GUCY1B1, H1-2, H2AC17, HES4, HLA-A, HLA-DPA1, HLA-DPB1, HLA-DQA2, HLA-DQB1, HLA-DQB2, HLA-DRB1, HLA-E, HMOX1, HPGD, HSP90AA1, HSPB1, HTRA1, IDO1, IFI44L, IFI6, IFITM1, IL13, IL1RN, IL2RA, IL7R, IRF1, ISG15, ISG20, JAML, KDM5D, KLF4, LAP3, LGALS1, LITAF, LTA4H, LY6E, LYZ, MAP3K8, MARCO, MCEMP1, MID1, MIF, MOB3A, MRC1, MRPL52, MS4A6A, MT-CO1, MT-CO2, MT-CYB, MT-ND3, MT-ND4L, MT1G, MT1X, MT2A, MYL6, NFKBID, NICOL1, NR4A2, NR4A3, OLR1, PABPC1, PFN1, PIM3, PLD4, PLEK2, PLIN2, PLP2, PLSCR1, PRDX1, RAB31, REL, RGCC, RGS2, RHOG, RNASE1, RPS18, RPS2, RPS3A, RPS4X, RPS4Y1, S100A10, S100A11, S100A4, S100A6, S100A8, S100A9, SAMHD1, SAMSN1, SATB1, SDS, SIPA1L1, SKIL, SLAMF7, SLC30A1, SLC32A1, SMC1A, SRGN, STAT1, TAGAP, TAP1, TFPT, TGFBI, THAP2, THBS1, TMSB4X, TNFRSF21, TRIQK, TSPO, TTC39A, UQCC5, USP9Y, UTY, VAMP5, VIM, WARS1, ZFY
Column: 13293_2024_598_MOESM9_ESM.xlsx-S10_Mye_celltype_sex_DEGs-gene

Paper: PMC10941500 (part 2 of 5)
